Gene lists read by software from the paper's tables and supplementary files (Rummagene). Names were converted to human gene symbols, whatever the organism studied; row order is not kept.

Genes (8): NYAP2, PDPN, TMTC1, THSD4, CCDC97, HLA-B, SPHKAP, SORL1
Column: 12920_2023_1436_MOESM1_ESM.xlsx-Supplementary_Table_3-Unnamed_7
Caption: Biobank [25], and GWAS summary results from FinnGen (https://www.finngen.fi/), with the sample size being **1**  Additional file 1. Basic information of the GWAS summary data, the default parameters of SMR analysis, and supplementary results

Genes (33): NEU1, TRIM38, C4B, HLA-DRB1, HFE, NOTCH4, ZKSCAN3, ZKSCAN4, RPP21, HMGN4, ZFP57, BTN3A2, HLA-A, B3GALT4, C4A, HLA-DQA2, HLA-DQA1, ZNF322, ZSCAN16, RNF5, BTN2A1, HSPA1A, HLA-E, PRRC2A, CPVL, H2BC12, FLOT1, IER3, TRIM27, HLA-C, CCHCR1, GABBR1, CYP21A2
Column: 12920_2023_1436_MOESM1_ESM.xlsx-Supplementary_Table_4-Unnamed_3

Genes (28): ZNF391, OR2B2, H4C11, ZSCAN23, GPX6, ZKSCAN8, ZKSCAN4, H2AC11, ZNF311, OR2B6, POM121L2, ZNF165, ZKSCAN3, NKAPL, ZSCAN12, H2BC12, H2BC15, TRIM27, GPX5, ZSCAN16, ZSCAN31, H2BC11, H1-5, H3C12, ZSCAN9, SCAND3, PRSS16, PGBD1
Column: 12920_2023_1436_MOESM1_ESM.xlsx-Supplementary_Table_9-Supplementary_Table_9_Prioritized_genes_from_GWAS_of_IGA_by_functional_mapping; 12920_2023_1436_MOESM1_ESM.xlsx-Supplementary_Table_10-Supplementary_Table_10_Expression_values_of_the_genes_prioritized_by_FUMA_in_54_tissues; 12920_2023_1436_MOESM1_ESM.xlsx-Supplementary_Table_10-Unnamed_1

Genes (38): H4C12, ZSCAN16, ZNF165, H2AC11, H2BC14, ZKSCAN8, H4C11, H3C10, OR2B6, ZNF311, PRSS16, H2BC17, H2BC11, H2BC15, NKAPL, ZSCAN31, H2AC12, ZKSCAN3, H1-5, ZSCAN9, GPX5, ZSCAN12, H2AC14, H4C9, H2BC12, ZNF391, H2AC15, OR2B2, PGBD1, ZKSCAN4, H2AC17, GPX6, H3C12, ZSCAN23, SCAND3, TRIM27, POM121L2, H2AC16
Column: 12920_2023_1436_MOESM1_ESM.xlsx-Supplementary_Table_9-Unnamed_1

Genes (39): PRSS16, ZKSCAN4, H2BC11, ZKSCAN8, ZNF311, H3C12, H3C10, H4C12, POM121L2, H2AC17, H2BC14, H2BC15, SCAND3, ZSCAN23, H2BC12, H2AC15, H2BC17, H2AC11, H4C11, H4C9, H2AC14, TRIM27, H1-5, GPX5, ZSCAN9, ZNF391, H2AC12, GPX6, ZSCAN31, OR2B2, FNDC3A, NKAPL, ZKSCAN3, H2AC16, ZSCAN16, PGBD1, OR2B6, ZSCAN12, ZNF165
Column: 12920_2023_1436_MOESM1_ESM.xlsx-Supplementary_Table_9-Unnamed_8

Paper: PMC9884184
